Source: Rummagene, which extracts columns of genes from supplementary tables. Genes are given as human symbols even where the study used another organism, and not in the table's order.

Genes (10): ATP5PF F10 F11 F12 F2 F3 F5 F7 F8 F9
Column: polymers-14-04184.nxml--Factors_Independent_Variables
Caption: low (−1), medium (0), and high (+1). A total of 15 formulae were prepared (**Table 2**)  Composition of the formulated VDF-loaded bilosomal formulations and the obtained responsesF1F2F3F4F5F6F7F8F9F10F11F12F13F14F15

Paper: PMC9573218
